Paper: PMC10758283
Gene lists read by software from the paper's tables and supplementary files (Rummagene). Names were converted to human gene symbols, whatever the organism studied; row order is not kept.

Column: v1.xml-Table_2-Cytokine_produced
Genes (7): IL17A, IL5, IL22, IL10, IL4, IL13, IL17F
